Paper: PMC5132212
Source: Rummagene, which extracts columns of genes from supplementary tables. Genes are given as human symbols even where the study used another organism, and not in the table's order.

Column: pone.0166189.s005.xls-Sheet0-2000-2016_QIAGEN_All_rights_reserved
Caption: mediators revealed TGF-ß1 and TNF-alpha as the second and third most significant categories, respectively (**S4 Table**)  Upstream mediators that regulate the mRNA targets in S3 Table including miRs.Ingenuity Pathways analysis was used to identify the upstream mediators that regulate expression of the mRNAs listed in S3 Table that were mRNA targets for differentially regulated miRs. Results of the analysis were exported as a text file which was then imported into Microsoft Excel.(XLS)  Click here for additional data file
Genes (1388): ETF1, CCND2, WNK1, TNFRSF13B, TRAF2, TSC22D1, DVL2, ITGA5, PPP3CA, SPINT2, CNR2, FGF9, MAST2, IL24, HEXIM1, NPNT, IL31, COP1, MED21, ESX1, BIRC2, EIF2AK2, PSMA2, TLR3, UPF1, NRAS, SSPN, FOXO1, GJA1, ANGPT2, VIM, TP53, NRXN1, PRPF8, MAFK, SFTPA1, LTBP4, EIF4EBP1, H4C16, SOCS1, AKR1B1, LRRN1, SOX3, GNA13, PRKRA, BCOR, NUMBL, OSCAR, MST1, SCD, MYB, MCAM, PDX1, FN1, POU2F1, ADIPOQ, TCOF1, KCNJ12, THRB, RND3, PLK4, GJB1, PRKCZ, PRDM16, TPD52, CAMK2A, SQSTM1, RAF1, APOB, SPP1, PRLR, LMNB1, BAG1, TGM2, LTBP1, ETS2, MAP3K20, FGF10, ACIN1, TNFAIP3, RHOA, RPL12, TCF3, NR4A1, FGFR3, PLAG1, CCN6, IPCEF1, USP8, LOX, KHDRBS1, VAMP2, TAS1R2, TBX5, KLF5, CYTL1, MAP2K5, NLRP12, PIK3CG, NKX2-1, XIAP, IL10, CAMK2D, FLI1, CTNNBIP1, RALA, GABRA1, NFYA, MBTPS1, RBPJ, LIMS2, MAPK8IP1, ZEB1, PAX3, NR4A2, JAK3, NFIX, RPL35A, CLEC4G, HOXA1, SMAD1, MKNK1, CGA, CAMK2N2, IKZF1, PRKAA1, TRPS1, CEBPB, ELF5, ITGAV, SMARCD3, EZR, IPMK, EPAS1, RBM5, HRAS, IKBKB, STAT5B, STARD3, BMP4, F3, MSX2, DGCR8, BMPR2, PHF5A, HCN1, APC, PTHLH, LHX2, TGFB2, CCL5, MYOD1, DVL3, EGR1, SUPT16H, TNFSF13B, AR, GLI2, MAP2K7, RPS5, PROK2, GNA15, F2RL1, ACVR1C, SERPINF1, PROC, ADAM10, COL18A1, NFE2L1, RAC1, MAPK11, ALDH1A2, EPOR, EIF3I, CAPNS1, MET, USF2, POLK, ADAM17, PKP2, VENTX, RIT1, CLOCK, ACAT2, PTOV1, TCF12, IL7R, SKI, IP6K2, PRKCE, OPRL1, WNT10B, PAFAH1B3, NHERF2, ATF1, EHMT2, PAGR1, AGER, SOX10, HSP90B1, ANXA1, SCX, RBCK1, IRF2, HS6ST1, TLX3, PAX7, EBF1, KDM3A, PBX2, NPFF, EPHB1, ERG, HTATIP2, PIWIL2, PITX2, HGF, UBE3A, NR6A1, SERTAD1, SPR, PHB2, FABP7, TARBP2, ABCC8, PPIF, ACVR1B, CAMKK2, ITIH4, PTK2, ZBTB17, APOE, GDF15, NFATC4, RNGTT, ADGRG1, TNFSF10, ONECUT1, TNFSF11, VEGFA, NFIC, CIDEC, FOXP3, ELF4, FGF2, INSR, SLC6A2, PTTG1, ACKR1, UBE2D2, IL11, GRP, REST, IGFBP5, MECP2, FGFR4, TAF1, FOXC2, CCR2, YY1, PDGFD, GALNT3, HNF4A, PSEN1, YAP1, ADCY2, MED15, MAPK7, SNTB1, NOG, SULF1, SOX8, HTR2B, IRF3, CDKN1B, KIF5A, GNAQ, GLIS2, IGFBP1, RGS19, SPARC, ACVRL1, HOXA5, LRP5, IL10RA, GSX2, PLN, TBXT, BRMS1, HDAC7, PRPF31, SOX1, JAK2, PIN1, MYBL2, BCAR3, CDK2AP1, CCNT1, SMARCA4, MYOCD, ADRA1A, FBXW8, ADAMTS7, OGN, BTRC, APPL1, EGR2, ABCB4, SNCA, CDK9, EN2, SAMSN1, GRIN2A, WNT5A, CCN1, VEGFD, TRPV4, UCP1, JUNB, SPDEF, HDAC3, CD40, SREBF1, RARG, LMNA, OSBPL8, NR1H3, SH3RF1, EHF, HHEX, IRF8, ETV1, RPL10, TLR7, PTGER4, TNC, OGA, CDX2, MAPK14, MAFG, SH3KBP1, ABI2, PTS, CTNNB1, SFRP4, TNFRSF1B, PPP1R15A, CSF1, EPHB4, PBX1, TRPC1, RPL11, CHST15, FOXL2, ANGPT1, SLC30A3, NPPC, CEBPA, EIF3E, VLDLR, NQO1, TNRC6B, PSMD6, TAF4B, PLK2, USF1, NEUROG1, NRG2, FGFR1, IRAK3, WNT3A, AXIN1, NTF3, LIN28A, TCF7L1, HOXA9, HSF1, FASN, SLC8A1, NOCT, TRIB1, REL, CDK8, PTPA, CST3, LEP, FANCD2, PAF1, CHUK, MED1, TGFBR3, UBE2D3, NFYB, ATF2, AKT1, RYR1, DOCK8, CNTF, PHF6, PLAT, WT1, ASIP, S1PR3, SPRED1, RBL2, PRKAR1A, CCL11, CRY1, DEPDC1, HDAC1, TFAP2A, E2F1, NRG1, LY96, ZNF202, BCL6B, HIF1A, JUN, EMILIN1, OCRL, MIA, COMMD3-BMI1, HMGA1, INHA, HSD11B1, MTPN, EPM2A, NDFIP2, CXCR1, PSMD10, GHRL, PARP1, PHIP, FGF1, JUND, OPN4, IFNB1, IGF1, CAV3, VAV3, ADRA2B, WWOX, BTG2, SOD2, MYC, MAD2L1, NFKBIA, RDH11, PKD1, SOD1, CLDN9, UTS2R, GATA1, KIF3A, NKX2-3, ILK, IGF1R, TNFRSF9, SIX3, C5, PCSK4, TFAP4, MAP3K10, NAA30, CDK20, KAT2A, GIPC1, FOXH1, CBX4, ELK1, SMAD4, TEAD3, SLC18A2, FAM3B, CYTH2, NFATC2, SP1, NF1, GPRASP1, RGN, EREG, NRL, CDX1, NREP, AMELX, RYK, PIK3R2, LGALS1, ELP1, PLCB1, TNF, ACAT1, TSPYL5, GDNF, CBFB, LPIN1, SERPINE1, POLR2A, TAF4, LRIG1, TFF2, TWIST2, GREM1, IRF6, NFE2L2, ARNT, ADAMTS12, IL3, F2R, E2F4, RPRD1B, ISX, STAT6, NOX1, NTRK1, DCLK1, ZBTB7B, MIF, MECOM, IL13, TCF7, VAMP3, GPC1, HTRA2, ZFYVE9, TLR4, CCK, APP, IRF4, CA1, PAX6, MTDH, FOS, GRM3, NR3C2, SLC6A3, CSNK2A1, GPR37L1, ZKSCAN3, GSC, POU4F1, TICAM1, PPP2R5C, TMEM123, SST, ZNF217, FADD, ITGA3, MAOA, VAV1, MLLT3, HSPD1, PRDM1, ITGB2, CSHL1, SNAI1, NCOA1, BSN, SETBP1, TREM1, TMSB4X, STK4, TRIB3, CD47, TRIM16, UCN2, IFI16, VTN, DICER1, TGFBR2, PKIA, MMP8, NAA10, IL32, FOXA3, IFNA2, LGALS3, ALKBH5, PRKCB, KLF2, ATP8A2, FSHR, MB, SOCS3, ARRB2, BMPR1B, ZNF521, PPARGC1B, CPE, GSK3B, NOD2, HDAC4, UTRN, VAX2, IL27, SUZ12, TP73, MAPK13, PLCD1, TGFB1I1, OSM, MAP3K8, EFNB2, RBL1, PRKACA, CHRNA3, HDAC6, NPPB, GRM5, TGFB3, NPC2, ARHGDIG, ROCK1, GATA2, PTPRM, IL18, AKT2, TBX18, PRKAG3, EIF4E, COMMD1, H4C3, CEACAM1, APOA2, RPS12, GOPC, MEF2C, MBD2, WNT1, KMT2A, MYCN, NPC1L1, LMX1B, APCS, FABP5, EFNA1, CDKN2A, DLL4, CYP1A1, HR, AGTR1, LILRB1, NCK1, RSL1D1, AKT3, ATN1, SMPD3, CHI3L1, PHF21A, ITGB3, FAS, CUL4B, MMP14, TSC1, MYD88, HBP1, TRH, SMO, GDF9, OXT, GATA4, PRKD1, ZNF384, CAMP, MAPK3, FABP4, PHLPP2, NFKB1, MAP2K4, ROR1, CDK7, TEAD1, SYMPK, KDM1A, HES1, IFNG, FOXG1, PLG, METAP2, ZNF652, AEBP1, EGR3, SIRT1, FOXD1, SFRP1, GTF2F1, EOMES, S100P, CDX4, PRKG1, KDR, LARGE1, MZB1, SULT1E1, PGF, CDH1, MTA1, EPO, HMOX1, DYNLRB1, NFATC1, GNA12, RETN, GPER1, PLOD1, SASH1, RAC2, CCND1, HDAC2, NOX4, IL1B, EGFR, COL4A3, GABRA5, CD2, AGO2, HOXB4, ADORA2B, TP63, GFI1, GNB2, TAF6, RELA, MEF2D, ABI1, FABP2, ANXA7, ZBTB20, IKBKG, NR2F2, AGT, GRN, FERMT3, PRL, FNDC3B, CSF1R, VEZF1, ADRA1B, TGFBR1, THBS1, TGFA, ALOX5, GNMT, ZEB2, NR0B2, MYSM1, IGF2, UBE2I, GDF10, IL5, NAPA, LHCGR, TLR2, LEPR, CD44, SIRT6, DRD1, AREG, ADCY3, WDR5, MAFF, TBP, PLRG1, SPRY2, NUPR1, SSRP1, FASLG, E2F3, EEF2, DKK1, VCL, PIK3CA, ZNF536, MFGE8, SIM1, JARID2, GKN1, SP3, CAV1, SMURF1, SPI1, MAD2L2, FOXC1, KLF4, FBN1, ARHGDIA, FOXF1, CTNNAL1, SRSF9, FOSB, ELF3, STX12, POLA2, ATP7A, NR2E1, PTH1R, NEUROD2, LPA, MED17, PKNOX1, ADRA1D, PPM1D, LDLR, RASSF1, GMNN, TRADD, PCGF2, FOXO3, DNAJA3, HSPB8, SHARPIN, THPO, SMAD6, PIAS4, CYP2R1, IFNK, WWTR1, SOS1, POSTN, PTGS1, IFT57, MTTP, RYBP, NKX3-1, CYSLTR1, PAWR, PDPK1, APH1A, HSPA9, BMP7, TNFRSF11B, HNRNPC, NR1H2, BRD2, SOX6, MAP3K3, PMS2, NDFIP1, RSU1, DAXX, RB1CC1, RANBP9, ALOX12, GNB1, EIF2AK3, PLAU, RPL5, TWIST1, RCAN1, GAST, SOX2, IPO9, RXRA, TICAM2, S100A7, GH1, IDH2, MAP2K3, TEF, FFAR1, E2F2, RPS6KB1, RNASE1, SOX5, CALR, ACO1, IFNE, PRKAA2, SRC, CD40LG, IRS2, FOXO4, GHRH, PGR, PAPPA, RUNX1, CHEK2, MAFB, CDKN2B, KLF9, CXCR4, BRAF, PPARG, NR4A3, PROCR, SKIL, A2M, IL1RN, GTF2E1, POU3F3, RUNX3, MYO5A, MAP3K11, FOXA2, ELOVL5, HOXB7, HAND2, AGTR2, CCKBR, CDH11, FOXM1, KLF6, DNMT3B, AFF1, DIRAS3, CYP19A1, ERCC4, PPP1R3A, NR3C1, DMP1, WNT11, FCAR, SMAD2, SOX9, ITGB1, FDFT1, PPARA, FSHB, IL6ST, TM7SF2, SCGB1A1, PECAM1, FGF4, ZBTB10, RET, DSPP, PSMD9, HIF3A, FHL2, SKP2, DAB2, CDC73, NOP58, FBXW7, TLR9, ALOX15, MZF1, KCNJ11, NFKBIB, CYFIP2, COPS8, STAT4, SAA1, VHL, TF, TRA, ETV5, BTG1, IL4, GCG, RHCG, EZH2, RPLP0, HPSE, FLT3, SRF, H2AX, GATA3, CDKN1A, PCYT1A, HES5, KCNIP2, NUCLEOLIN, ID2, STAT5A, PRKCG, CCN2, PSEN2, JMJD6, ARNT2, F7, TSC2, PTCH1, TAF5, INHBA, NPHS2, HSP90AA1, EP300, DPP4, PML, MEF2A, IL17RA, TGFB1, TEAD4, ROR2, YBX3, LIF, NAB2, BRCA1, GLI3, PPARD, FBXO31, CBFA2T3, ADAM12, LEF1, ZMPSTE24, ARRB1, PRR13, DLX4, CLEC7A, AHR, LTB4R, PDGFB, DYRK1A, CCND3, MDM2, MUC1, HOXC4, PTGER2, GRK3, FOXA1, NOTCH1, ISL1, MAPKAPK5, SP4, SOX4, CARF, PAX2, NR2C2, SNW1, BAD, GALNT6, HBEGF, KL, DPH1, ABL1, ANXA2, POMC, RIPK2, NEDD4, CYBA, CD24, RCE1, DYNLT3, HIVEP2, ENG, PSMC4, ADM, BMI1, MAPT, ADORA2A, PRMT1, PLCG2, SHOX2, ACSL1, STAT3, NEUROG3, CASR, CBL, CBX2, SULF2, PTPRU, NOS3, TXN, ESR2, CSF2, H1-6, IL6, TRIM28, NODAL, TYROBP, NKX3-2, CHRNA1, MMP7, PRKCA, NFATC3, HOXB3, PTEN, SMTNL1, ADRB3, INHBB, RELN, MEOX2, GNRH1, NGFR, NME1, PAFAH1B2, PROX1, RGCC, E2F6, EN1, NANOG, MXD1, SIAH1, UBL5, NHERF1, NCOA3, S1PR1, NPM1, SIN3A, IGFALS, TFDP1, BDNF, CLEC11A, RAPGEF1, DLGAP3, GRPR, SDC2, CALCA, DLC1, PDGFC, HOXA13, PLPP3, RTN4, ERBB2, PTPRC, CALCOCO1, SMAD5, DMD, HAND1, SCUBE3, PXN, FLT1, JAK1, GLUL, SMYD1, MAP2K1, MAPK1, USP39, KITLG, OGT, GRHL2, SNAI2, INSIG1, MSTN, GIMAP1-GIMAP5, CLCN1, TNFRSF1A, TCF7L2, CRTC2, DEF6, TERT, THRA, TCF4, GLI1, XBP1, EIF4H, IL17A, PRAME, ITGB4, CSF3, HNRNPA2B1, PIK3R1, RUVBL2, ARID1A, CDK2, ABCA1, ATIC, ANK2, S100A4, PTGS2, VIP, ERBB4, MAPK9, RORA, DROSHA, IL15, CCNDBP1, XDH, S100A12, VGLL3, EDN1, NDP, IGFBP3, DTX1, SLC39A14, EGFLAM, C5AR1, CXCL12, HOXA2, RETNLB, NRIP1, LIMD1, WSB1, MED7, PLCG1, NKX2-5, BTC, PPIP5K1, IL7, LIPG, MAP3K1, IL6R, HDAC5, KRAS, MAPK12, GABPA, ARHGEF1, JAM2, ADRB2, TLR1, CAMK4, NTRK2, TNFRSF17, PTPN11, MYH1, PLAC1, OMP, OAS1, TFAP2C, CCN5, COL4A2, SLC19A1, BGN, GTF2B, EWSR1, RB1, STK16, CDK6, SPHK1, TAC1, CXCL1, PLXND1, DDIT3, F10, SLPI, BNIP3L, LAMC1, DACH1, E2F8, GPS2, RUNX2, CAT, SMARCC1, PRDM5, PPBP, IL1A, SGK1, AMH, TBX21, LRPAP1, CRP, RHEB, DUSP1, FURIN, MYF5, NQO2, PRCC, NDRG1, RPS15, NOS2, CCDC80, RELB, CITED1, CREM, GJB2, MMP2, PI3, POU5F1, THBS4, MEIS2, RARB, CREBBP, MAP2K6, LIMS1, PTP4A3, LCP2, PTPN1, FZD5, IRAK4, XRCC2, MYOC, PTH, BMP2, OXSR1, EIF2B2, CLU, STK11, LPL, CTSS, SMAD7, LIPE, OR10J5, CRTC1, ENTPD1, DNAJC5, PAK1, LTF, MMP1, PINK1, CD28, DCN, SMURF2, BCL6, MAPK8, EIF4G2, UBE2D1, EDN3, ATF4, PPP1R14B, PIM1, HOXA10, IRF1, SATB1, MTOR, HTT, PLA2G10, SMAD3, MBD3, ESR1, UPF2, IHH, POLD4, PCDH11Y, RPS6KB2, IL2, TSC22D3, CNR1, GABRA2, MITF, F2, SOAT1, CRH, TTL, ERP29, KAT5, ETS1, WNT5B, CEBPD, GADD45A, FZR1, ADCY7, EPHA2, NPC1, CCR9, ACTL6A, SERPINB2, HCAR1, RLIM, TLX1, CHD7, PRNP, BMPR1A, PUS1, RARA, PRDX6, IRS1, IDH1, ATM, RPS11, ARHGEF2, EPHB6, SOX11, SIGMAR1, BCL2, CREB1, PRKCD, SYK, HSPB6, CD200, ALK, CCL2, LRRC17, CTBP1, HOXB5, FGFR2, ADCYAP1, INS, STAT1, SNCG, HTR4, ERBB3, RPS18, DRD2, RASGRF1, BICC1, KCNIP3, MEN1, FGF7, PDE3A, FCGR2A, EGF, CSF2RB, NFIA, OLR1, SHH, SMARCB1, NGF, RNF41, FBXO32, KDM6B, CAMKK1, GDF2, URGCP, BMP6, NCOR2, FOSL1, GTPBP4

Column: pone.0166189.s003.xlsx-mRNA_Targets_-_Confirmed_249-Unnamed_4
Caption: forty nine confirmed targets of the regulated miRs were identified using Ingenuity Pathways Analysis (**S2 Table**)  mRNA targets for differentially regulated miRs.Validated targets for differentially regulated miRs were identified by Ingenuity Pathways Analysis. Results of the analysis were exported as a text file which was then imported into Microsoft Excel.(XLSX)  Click here for additional data file
Genes (242): GYS1, IGF1R, YY1, DRD3, COL5A2, INSIG1, DCP2, SLC1A4, WNT1, FGFRL1, MRPS24, PLK1, CAV2, COL3A1, MCL1, DHFR, RABGAP1L, CALCOCO2, NELFA, PPIC, CASP8AP2, CCN2, RHOG, PPM1D, SPCS3, DUSP12, CAPG, UHRF1, KLK10, FNDC3A, BRCA1, CD276, FRAT2, DAD1, CDC42, DUSP2, DUSP23, TYMS, E2F2, HDAC4, PRDM1, HRAS, RTCA, CDK6, KRAS, CDK13, OTULINL, COMMD9, CASP9, CDK4, IGF2BP3, TPM2, GAK, BBC3, PTPN1, HOXA1, VPS39, COL1A1, RPP38, ANAPC1, CASP3, FSCN1, AARSD1, RHOB, SPRYD4, MLLT1, RRP8, SCYL1, CPNE3, CCNA2, COIL, LOXL2, SHROOM2, BSG, ADGRG1, FEN1, SDHD, DNMT3A, ITGB3, COL1A2, NAV3, COL4A2, ATAD3B, EFNA3, SLC25A1, HNRNPK, KCTD3, GEMIN7, LAMC1, RDH10, NF2, EIF4G2, CHMP2A, MNT, CSDE1, RBM19, BMP2K, GAS7, MARS2, TRIM9, SRF, STK3, CDKAL1, HMGN3, FGF16, MRPS33, FURIN, SMAD3, FBN1, CDC25A, RHOA, BAX, TLR4, SLC25A24, MTOR, PTPRK, MLF1, ISCU, MYBL2, DSP, MED28, PRRC2A, FANCD2, DICER1, CIAO2A, ACVR1B, ACP1, LIN28A, SPARC, CNOT8, TP53I11, PTGS2, VIM, SLC25A13, TRIM71, SRSF10, KLF4, GTPBP3, ZFP36L1, SMAD4, PKM, SLC38A1, MTPN, ATP6V1F, PITX3, CDIPT, HYOU1, TDG, CDKN2A, ACVR2A, SNAP23, CCND1, KRT19, KLF15, IFRD1, MAPK14, TAGLN, NOTCH1, GMFB, E2F3, CARHSP1, SP1, CSNK1D, NEDD4, HMOX1, F2, GPR37, ARPC3, HMGA1, SMAD5, BACE1, AKAP8, COL4A1, RERE, ATP6V0A1, MAP2K4, TTC9C, PTEN, IGF2BP2, AGO4, GRPEL2, KCNQ1, FADS2, TGFB3, PRIM1, POLD2, PIK3R1, RPTOR, TUBB2A, TAF9B, TRMT1, RAD52, DOCK5, TGFBR1, SLC25A32, FGFR3, IGF2BP1, PMAIP1, NPTX1, SYPL1, NXN, EIF3J, MAPRE2, COL5A3, DNMT3B, KCNH2, RB1CC1, PXDN, FAM3C, NASP, TUSC2, BCL2L2, RUNX2, MTRR, MRM1, PTBP2, TET1, PPP1R7, TCL1A, SMOX, PGRMC1, COL15A1, CDK1, THBS1, KRT7, AURKB, BCL7A, CEMIP2, IPO4, SIGMAR1, NFATC4, HMGA2, NRAS, POLR2C, BCL2L1, MYC, UGT8, SMC1A, PURA, IFIT5, KCNJ16, DHX57
